Paper: PMC10794646
Source: Rummagene, which extracts columns of genes from supplementary tables. Genes are given as human symbols even where the study used another organism, and not in the table's order.

Column: Table_1.xlsx-Sheet1-Differentially_expressed_genes_involved_in_ALL_central_nervous_system_metastasis_samples
Genes (37): AIM2, CCL4, CCL5, CCR5, CD247, CD27, CD3D, CD3G, CD86, CD8A, CRIP1, CST7, CTSC, CXCL13, DUSP2, DUSP4, DUSP5, EOMES, FYB1, GPR183, GZMH, IL32, IL7R, ITK, LCK, LGALS1, LY75, NCOR2, NOG, OAS1, RGS1, SKAP1, THEMIS, TLR10, TNFRSF21, TNFSF8, VPREB1

Column: Table_2.xlsx-Sheet1-Differentially_expressed_genes_involved_in_neuronal_development
Genes (25): ADM, ALCAM, CALB1, CDH13, CDH5, CHRNA3, CNTN2, CPLX2, CTNNA2, DCX, DDC, ETS1, FGF19, IFITM1, IGFBP3, MAB21L2, NQO1, NRSN1, PTN, ROR2, S100A11, SPRY1, STMN2, STMN4, SYT4
